Paper: PMC11225632
Source: Rummagene, which extracts columns of genes from supplementary tables. Genes are given as human symbols even where the study used another organism, and not in the table's order.

Column: TVEQ_44_2373287.nxml-Table_2-Specificity_target_gene
Genes (6): GAPDH, MSTN, MUC2, MYOD1, MYOG, OCLN
